Source: Rummagene, which extracts columns of genes from supplementary tables. Genes are given as human symbols even where the study used another organism, and not in the table's order.

Genes (7): CDK4 ATG5 PCNA ACTB MAP1LC3B MKI67 ATG12
Column: kaup-11-11-1094597-s001.docx-1-Antibody_name
Caption: Supplementary Material

Paper: PMC4824599
